Paper: PMC3673214
Gene lists read by software from the paper's tables and supplementary files (Rummagene). Names were converted to human gene symbols, whatever the organism studied; row order is not kept.

Column: supp_btt177_TableS1.xlsx-Validation-setId
Caption: Supplementary Data
Genes (32): MOBP AMT DAG1 SLC24A4 C1orf141 NOD2 SBNO2 BSN SLC22A5 PHACTR3 SLC39A12 INAVA ZGPAT NSF PTPN2 EFCAB14 SAG ABCG2 ATG16L1 WNT9B CYLD HORMAD2 IL23R LRP11 FAF1 TCTA SLC22A4 APEH SLC45A2 USP40 DNAAF2 ACSL6
